Source: Rummagene, which extracts columns of genes from supplementary tables. Genes are given as human symbols even where the study used another organism, and not in the table's order.

Genes (6): CXCR3, CD4, CCR7, CD38, CCR5, IL2
Column: mmc3.docx-0-antibody

Genes (11): CCR5, CD40, IL2, CD14, CCR7, IL3RA, CD4, ITGAE, PTPRC, CD69, CD8A
Column: mmc2.docx-0-antibody

Paper: PMC8264117
